Paper: PMC2921172
Gene lists read by software from the paper's tables and supplementary files (Rummagene). Names were converted to human gene symbols, whatever the organism studied; row order is not kept.

Column: v1.xml-Table_1-Gene
Genes (15): BTNL2, CTLA4, ERBB3, HLA-DQA1, HLA-DQA2, HLA-DQB2, HLA-DRA, ICOS, MICA, NOTCH4, PRDX5, RAET1L, STX17, TSBP1, ULBP3
